Gene lists read by software from the paper's tables and supplementary files (Rummagene). Names were converted to human gene symbols, whatever the organism studied; row order is not kept.

Genes (5): ITGB1, CASK, SLC2A4, TJP1, CD63
Column: pone.0060333.s009.docx-0-A_HCV-human_protein_associations
Caption: **Table S2**  Network topology of six selected proteins. *SUMO1 was not included in the data of either HCV-Human protein association or TJ-TS complex.(DOCX)  Click here for additional data file

Genes (2086): EIF4H, RB1CC1, HLA-DRA, MVK, SIGMAR1, NCDN, CAPRIN1, STAG2, AGGF1, APTX, NECTIN1, EHMT2, SNAP91, BRME1, TMPO, BNIP1, AKT2, CDH15, C7orf25, MNAT1, EIF3K, PRRG2, LAPTM5, POLR2K, SRPK1, BABAM2, FES, CDC37, KCNMA1, PABPN1, ATP5PB, MED17, ADGRB2, COL9A1, PPFIBP2, PCBP3, CIZ1, DKK2, PRKCZ, KIAA1549L, TMBIM6, USP10, SASH3, MED23, YTHDC1, PELO, MAGED1, ATRAID, SERINC3, RAB3GAP2, DBH, LRCH4, TLE4, PMEPA1, PARP4, TWF1, TPGS2, RPLP1, NOS1, OAT, TRPV6, WAS, HIF3A, CYCS, AKAP6, DUSP12, RAX, APOD, NREP, RPA1, GRM8, ZNF335, SMARCD1, DAGLB, NTRK2, ITGA4, WDR26, MEAF6, UQCRC2, DPP4, TRIP12, EIF4G2, MAPT, ADRB3, PRPF38B, KPNA1, NBPF14, EFNA3, ANXA9, ADCY1, TSPAN7, AP2M1, SART1, ANXA5, CNTROB, CASP5, SLC23A2, IARS1, GH1, CD44, HTR4, SS18L1, UPK3B, AQP3, ETS2, CDC42, CBFB, ATP6V1D, SIX6, DEGS1, F2RL1, PDIA2, CAMK2G, HNRNPA3, LOXL2, RAB31, IDH3A, MYT1L, KCNQ1, VCL, TACC1, KISS1, GUCA2A, LRRC4C, SIT1, NIPA2, HEYL, RGL1, GUCY1B1, AKT3, SPARCL1, M6PR, HADHB, PDLIM7, SLC17A7, YTHDC2, DNM2, WDR47, THRA, SMAD3, CLINT1, CYP2C19, SEH1L, SNX2, HSP90AA1, DCAF6, PDE1B, GALC, AP3M2, MCMBP, RAC2, BRCA2, TM9SF2, TEF, CD164, CCT4, FDPS, AKAP13, PRDX1, HDHD2, GPM6A, INPPL1, RRAGA, AGPAT5, SP3, GABBR2, RAB6A, RAN, GLRX3, TNFRSF10C, ESRRA, SPINT2, BCL2L1, NFKB1, SRSF2, TAF15, PSMD1, TMSB4X, NDEL1, PRMT5, CHEK1, CYFIP1, SPCS2, STX3, MAPK1IP1L, VGLL4, GOLGA5, C11orf58, SCRIB, PTPRR, PRSS8, MGAT1, GLS, PTPRA, WDR62, JPH3, MBD4, ANK1, DOCK2, TG, INS, SARAF, PAFAH1B1, CSNK1G1, LAT, SPTB, NGF, FANCL, ATP6V0A1, NRXN1, MAP2K2, RGR, ZFR, ZBTB7B, GET4, DDX54, DAAM1, SLC9A5, ROBO2, KPNA6, PTK2B, STK39, CA12, ABLIM1, L3MBTL1, MYOF, RCAN2, ADCY3, SRCAP, FRMPD4, COPS8, EHD2, PTPRG, MYL3, NUP85, RAB14, TMOD3, RAD51C, CDCP1, NEFL, SLC2A1, SERBP1, CCL21, UBE2K, HNF1B, RPLP2, EVI5L, SPTAN1, LAIR1, MAPK1, SBF2, HECTD1, ATPAF1, CADPS, GGA3, RFC4, EIF1AX, ALMS1, RAET1G, DPM1, DBF4, ELMOD1, NHERF4, NOMO3, PSMA1, CACNA1I, ADM2, RNASE6, ZFPL1, CTSB, AGFG1, ATF3, CTNNA2, INPP4A, PPP3CA, PSMD12, DGKZ, AFF1, SERPINE2, TSPAN3, FXR1, SLC12A2, KCNK3, CD8B, SF3A2, PSG3, POFUT1, KTN1, NLRC3, SMG6, TGFBR2, TNXB, UGP2, NEK9, MBP, UBE4A, FKBP1B, UNC13D, PRRT1, DVL2, R3HDM1, ITM2C, SRM, WDR7, HPRT1, IRAG2, LSP1, MYBPC3, ACAA2, IRF5, RRAGD, CSNK2A1, CD27, COX5A, CNKSR3, MLF2, DERL1, MAST3, C11orf16, TEX11, RAB18, ENOX2, RGS6, KPNB1, RUFY3, PSD3, PEBP1, PQBP1, ACSL6, CAND1, NBL1, TWIST1, XRCC5, LAMP2, PFKL, NEBL, ACBD3, MYO1F, GGT7, TTLL3, HNRNPK, GABRB3, PDE2A, TSKS, YY1AP1, MCTS1, GLI1, TIMP2, IL16, TST, NOP56, GNPDA1, SYNCRIP, PSIP1, SDCBP, PTS, HNRNPUL1, DUSP5, DDX46, CMAS, CLTA, PACS2, TTLL12, OLFM1, PSG5, EWSR1, HMG20B, SCNN1A, ERCC2, BCAT2, PIP5K1B, DYRK1B, HNRNPH3, AZIN1, CAMKV, UBQLN1, CREBBP, PTK2, BMP7, STAU2, CLEC4F, VPS4B, PTGES3, PAX5, NMNAT3, HIVEP2, UBE2L3, SLC9A6, SLC9A7, SPEN, RPS6KA3, COL14A1, LCK, USO1, PSMB6, PGAM1, HDLBP, IPO7, CHRNB2, EBP, TPD52, CD34, PNLIP, SCAMP1, LAMA2, PPP6C, EXOC6B, CNBP, CCDC134, CRMP1, CPNE6, SCFD1, IL1R2, CCR7, VAMP8, STMN1, MEF2D, CDX2, KCNIP3, DST, PTPRF, COMT, MAP1A, TRAM1, DAPK1, PAK4, CCK, MXI1, TGOLN2, PCSK2, RPL27A, DAZAP2, PSMD6, CADM1, KCNH1, ERC2, IRGQ, ENO1, ARF3, HNRNPD, PDS5A, ATP5MC3, PRORP, DSG2, SEC16A, MECOM, TRIM33, SIRPB1, CDK2AP1, DNMT1, PIM1, LRPAP1, GLRB, SNF8, ZC3H13, RNF114, RBFOX2, LEF1, KRAS, PSEN1, YWHAZ, CDK6, MYO5B, CCT2, INHA, IFT80, ANXA11, TUBB2A, IPO8, FOXN3, MTDH, ZFP64, CALM3, MFNG, EAPP, TAF5, DCTD, RAB3IL1, CPNE7, FGFR1, RARG, MTMR4, ECE1, HTT, DENND4A, RBP3, PPP2CA, CDC27, FCGRT, NFIB, TRIM28, FYTTD1, KIAA1191, CREM, LAMB3, SERPINI1, CYP11A1, TBC1D5, COPB1, PTPN5, PRPF8, AKTIP, RAC1, RAB11A, ITGB5, METAP2, SPOCK2, OPCML, PLEK, HTR2C, SDC2, THBS1, XPO1, CAPZA1, CDK19, MEF2C, PLAA, AHCYL1, SLC12A5, PSMC1, CPNE3, HNRNPA1, TBR1, ELAVL4, ABCA2, AK5, COPB2, GNAZ, ATP6V1H, CYB5R3, STAG1, NRG1, RBM25, MAT2A, SCARB1, PLPP1, CLSTN1, CDH10, PTOV1, DDX21, TPM3, PRMT8, ACP1, SRI, BUB3, SLC4A2, EGFR, TMED1, PPP2R1A, CAVIN1, IL10RA, PDE4A, DGCR2, RANGAP1, CALCOCO2, EPOR, QKI, GSTO1, CORO1A, PCDHA4, PFN2, SPARC, NOL11, STRAP, VAV1, APC2, SUZ12, FEZ1, EIF2S2, DDX3X, TNFRSF13B, CANT1, CASP2, CDK16, DNAAF5, NCOA2, NR4A1, FADD, CBX1, ARHGAP1, SLA, NPTN, FKBP6, NDUFC2, UTP3, CSTB, PRKRA, DYRK1A, TCF12, PRKCB, BRAP, PPP2R5C, LHX4, PTGER3, RPLP0, CXCR2, MTX2, TOPBP1, HAAO, KPNA2, PLSCR3, KLF5, PLOD3, IRS2, SRSF9, SDCBP2, PRKAR1A, PCNA, AVEN, CAMK2B, RSRC2, HNRNPM, HAT1, NUP153, TRAF3IP3, FBXO9, DPYSL2, SELL, CANX, F10, MAPK6, NCOR2, ST8SIA3, UNC79, USP22, DUSP1, INA, EPAS1, MRTFB, AKR7A2, DLG4, GATAD2A, ZMYND11, RASAL2, RECQL, SFI1, SMG1, RASGRP2, AGK, TSN, PSMD11, RAB1A, CXCR4, IGFBP5, SLC30A3, TCOF1, SFTPB, RBM4, ANK2, TBCB, RTN1, DYNC1I1, KIFAP3, SH3GL2, FBXW2, IGFALS, AK3, RPS6KC1, ANXA4, HCLS1, TXNDC9, MAST1, FADS2, KCTD17, EPHA2, KIF3C, PTPN11, NOMO1, PPIB, SAA1, LTBP3, EAF2, IRF8, NCALD, MACROH2A1, ITGA8, MAST2, STX11, REEP5, RALGPS1, FCHSD2, UBE2V2, JAG1, HEXA, H2AZ1, YKT6, NUP98, DRG2, EIF2B4, RGS7, KCNQ5, CARD10, ADGRL2, NKX2-8, BCL11A, CD55, SOCS3, ATP5PD, GLO1, SAT1, PLAT, GHRHR, GFAP, ST13, CD36, GNAI2, SVEP1, RCOR1, SLC12A9, PDZD2, GANAB, DHX29, EIF4G1, PKP4, DNPEP, CLIC2, SYNJ1, TPO, TAP2, UBTF, PTAFR, GAB1, LDB3, SAA2, MAP2K1, LPAR3, ATP2B4, UBE2N, SNAPC2, MAPKAPK3, RER1, KCNQ2, CAPZA2, HSPA9, RRP9, UBA7, MAEA, RAD23B, THPO, NRXN3, COL6A1, HNF4A, PFDN2, CDKN2D, TBX2, NCBP2, NFYB, PTPN22, SLC35E2B, TAX1BP3, P4HB, VAV2, MRC2, RPS3, DNAJB6, GRIK4, ILK, PDGFRA, DNAJA2, FOXO4, PKN2, ATP2A2, LY9, TK1, SERPINB9, RNF32, NLRP1, C5orf22, CAV2, PTPRC, DNAJC6, GIT2, USP33, SLC25A3, ATP2B2, ITSN2, HMGA1, EIF3D, TAX1BP1, ELMO1, STAT1, FBL, PTPRN, RTN3, DLD, PPIF, ENSA, STAT4, LIN7C, PLCG2, SGK2, TBCD, IGFBP7, MAD2L1, LAMB2, SAP18, LSM5, ACTR10, ITPR3, ARHGAP35, SSBP1, AMPH, PTPN6, KCNJ4, STAM, TRIM29, TRIM37, P2RX6, CCND2, ESR2, FOXK2, EIF4EBP1, KIF14, AVPR1B, EPHB4, HNRNPC, LRPPRC, LCP1, MAPK9, SLC25A12, VPS26A, LTK, MYOG, KRR1, CXCR3, RAB3A, GNB3, IMMT, POLR2B, KLK13, FLT1, OPTN, MLXIPL, PPP3R1, FASTK, DIRAS2, TNFRSF25, CAB39, TIA1, CTRC, APOBEC3G, FEZ2, LUC7L2, RHOA, PLCL2, PPP5C, TRAT1, PDE4D, DYNC1LI1, SYPL1, GPRASP1, HTATSF1, PBRM1, HSPH1, CHCHD3, WWOX, SYNJ2, SOCS4, ARF1, DDX5, CDK4, ITGA1, MPP1, LRRC40, ZBTB17, PCDH9, TBL1X, MMP11, GOLGA2, ACY1, BRF1, GTF3C3, TNPO1, TMEM70, DMXL2, PTH, PRKACB, POP4, DOCK4, CLCA2, PTTG1IP, ILF3, FUT7, CHIC2, LOX, RFK, HTRA1, RALB, SEMA3F, SSR1, SINHCAF, PLEKHB2, PRKCE, CPSF6, SLC12A3, CDK5, BNC2, DDX18, RASSF2, ACOT7, FNTA, LYN, LEPROTL1, PTP4A1, GNB5, DSTN, HAPLN1, ENO2, BCL2, KIAA0232, HMGA2, NFATC3, MTF2, TYMS, KIRREL1, ZFYVE9, SMNDC1, ECHDC2, LYPD3, TUB, HEXB, FKBP8, MIEF1, COL5A1, AP3B2, AASDHPPT, F11, PHF20, DIO3, FKBP1A, PDCD6IP, AKAP3, GCM1, PYCR1, FLNA, MKRN1, KALRN, TNFRSF1A, TSPO, WASF1, PAPOLA, PRDX5, GOSR1, CCNH, BTBD2, DIAPH2, SRP72, APMAP, ITM2B, NTAQ1, RIMS1, ZDHHC6, SORBS3, CD69, NSF, TBCE, ITGB1, TFR2, ADAM19, ENC1, PPP6R3, DNPH1, CD1E, LDLR, SRSF1, KIF1B, AHRR, BTBD1, NR2F6, SORD, MVD, ITGA6, SLC25A4, NRSN1, HSPA4, ACSL1, STS, STAU1, TMEM50A, UBE3C, ATF6B, CUL3, PSMB1, TNFRSF21, TM4SF1, PBX1, DARS1, CABP1, DMP1, SIRPA, ATOX1, GSTA4, AKAP9, NR1D1, FAM241B, SYNPO, HADHA, SLC1A4, ITFG1, MTMR3, MTHFR, GRN, MATR3, CD79A, TP63, MAPRE3, ARSF, PLEC, NRP2, EPS15, RPL14, PTPRS, PSAP, SCD, EIF4A1, PIGQ, EPHB6, MAPK8, SNX6, RAB33A, BAALC, FDXR, NDFIP1, DNM1L, SCAPER, HINT1, PRPF3, TAB2, GRK3, PTEN, XIAP, SRSF4, DAZ4, MST1R, ALDH9A1, DYNC1H1, EEF2, E2F4, ARCN1, CCDC22, MON2, LAMP1, FECH, CD3E, ABL1, ZMYND10, ACSL3, CD3D, GAD2, YIPF5, PTBP3, TOMM70, VSNL1, EXOC2, EIF2AK1, AKR1A1, SRP9, NOP53, TOM1L2, NPR1, LIM2, CAMSAP1, RARA, TBX19, AKR1B1, APOA4, CNOT8, ACTR2, TDP2, KPNA4, TXNL1, TAF9, TNK2, ABRAXAS2, FOSL2, OPRL1, RBMS1, CHRNE, SHB, MOAP1, HNRNPA2B1, ABAT, AANAT, ATP6AP1, SP140, UBE2A, TCEAL1, STAT5B, SH3GLB1, HNRNPDL, DHX9, GABARAPL1, TAF11, G3BP2, HMGCR, LEPR, MOB4, SRPK3, PAFAH1B2, RRBP1, PCNP, TAOK2, KRT2, RPS6KA2, FBXO3, ATP6V1B2, MUC6, JPT1, ADRA1D, EZR, ZFAND6, SRGAP3, DNAJB1, SCN3B, SCOC, CNOT2, RCOR2, PRKCQ, FLI1, UBA3, TLK2, PCLO, GNA13, LASP1, ICAM1, FASN, TRIOBP, YWHAB, ATP6V1A, HOXB13, SOD1, NFIL3, SPTLC1, VMP1, SRPK2, PSMD2, TMEM109, TXN, CHERP, TASOR2, NDUFAB1, UQCRC1, PSMC5, GRIK5, TIAM2, ASNS, ARMC6, PRCP, NUP214, MAP2, RCN2, RIMS2, LRRC7, GCH1, DLG2, NAP1L2, LARP4B, TTLL5, CNPY2, PTPN12, LNX1, KARS1, HMGXB4, ICAM3, PLOD1, UPF1, WWC1, DCAF7, SLC16A1, ACTN4, L1CAM, TOP3B, PIK3CB, PSMD10, TNPO3, CLTC, CIB1, LRP8, ZNHIT3, PFKM, ARPC5, NPC2, MAP3K13, SUCLA2, NECAP2, CCDC47, SYNGR3, AKAP11, SRP19, ANP32B, UCHL1, ARTN, MED1, DAP3, PTPN18, RPA2, CELF2, ZSWIM8, ACTR1A, IL9R, ZNF207, CCT5, ZER1, NOVA1, SV2B, PSMA2, LTBR, TUBA4A, DDX24, PCDH1, CBX7, GM2A, TBC1D1, B3GNT2, CSRNP2, CYTH1, SF1, SLC30A9, DDX1, SLC12A1, NUCKS1, GATD3, LAD1, TAGLN2, LYPLA1, OPA1, MAPRE1, CD247, ART1, RHOT1, SYT5, SSTR3, SHANK2, BLK, GP1BB, MDH1, UCHL3, WBP11, ADAM15, KIF5A, DECR1, OXCT2, RPN1, PAK5, UROD, VDAC3, RNF40, MORF4L2, MTA1, RIF1, PPP4R2, AMPD3, FZR1, ARAP1, MAP3K11, DEK, FBXL7, ITPKA, MMP25, CAPN2, SYT13, ARL8B, GAPVD1, HR, PTGES, TLE5, MED13, SRSF7, SNX4, USP14, PRDX6, SDC1, NARS1, IL7R, TRIP4, RAP1GDS1, DCTN3, SYNGR1, YWHAG, DENR, NONO, LCN1, ELAVL3, MARK1, PSMD14, CD81, GAD1, STMN2, RPL18, CSF2RB, SYT1, XPOT, ADCYAP1, SLC2A4, PPP2CB, COXFA4, GMPS, FANCC, CENPA, PITHD1, DROSHA, RAP1GAP, CKAP5, TRIP6, PICALM, PDCD2, MATK, NSMAF, LAPTM4A, ZMPSTE24, HDAC4, LTB, CACNB2, LGALS2, TARDBP, HERC1, SLC29A1, ACAP1, FAM120A, SMC3, BTBD8, RPL19, ALAS1, LPXN, RAG2, MED26, YME1L1, TOP1, SCHIP1, ILF2, ELF4, CMPK1, SART3, RIN2, DAG1, SEC24B, GFRA2, ACLY, KITLG, THRB, NEUROD2, CLK3, AMN, UBQLN2, OBSL1, ZFPM1, GNAS, SCG5, NUP205, CD180, WIPI2, FXYD3, NFIC, TRIO, GNAI3, BMAL2, MAP2K4, RIPOR2, GPD1, ATP6V0E1, KIF3A, UBXN4, CD6, GDAP1, SSBP2, HSF4, RHAG, RBMX, DNAJC10, TCP1, TFDP1, COL4A1, COIL, KRT5, MED4, CYP11B2, PLCB1, SCAMP5, KLK3, SLC7A1, PAPPA, KCNAB2, KHDRBS1, ETF1, CACNA1B, CBY2, GRIK3, DOCK3, PIK3R2, PAK2, TNFRSF12A, KIFBP, MCM6, CD2, PSMB3, RUNDC3A, BCAS2, ASTN1, G3BP1, BEX3, CAMK2A, BTG3, GORASP2, ERCC3, ADRM1, PSMA5, SMAD2, PPFIA2, DDT, SETX, CALD1, KEL, SAMM50, ABCB1, IL2RG, NAP1L5, CSE1L, RHEB, PREPL, GABARAP, CCT7, PAAF1, TOPORS, RO60, FOXP3, PSD, CSNK1D, PPP3CB, DNM3, RNF41, ATXN10, HIF1A, PRNP, PAPSS2, CD200, IL7, YWHAH, RAPGEF6, MAP4K1, ZNF646, ARHGEF7, SMARCA4, CLEC2D, CENPB, EPHB2, FBXO28, DOCK9, STXBP1, BAZ2A, PAICS, TIAM1, RAB6B, ST14, DYNC1I2, ELL2, GATM, TSSK2, ATP5F1B, HSPA5, NEFM, HLA-DPB1, KCNAB1, BBC3, USP9X, HOMER1, DUSP6, PPP1R15A, OLA1, HNRNPR, TOMM20, HGFAC, HBEGF, RPS6, MUC2, VCP, CAT, SFN, TUBGCP3, KRT16, HPCA, FRYL, ATRNL1, RBM5, FBXW7, TERF2IP, BPTF, RAB7A, TIMP3, SERPING1, OGFR, PFDN4, TRIM59, CSHL1, BUD23, VAMP7, CD59, TTC3, FAM153A, NFASC, EIF4E, PCCA, PSMC6, SCP2, CSN2, SUMO3, RBPMS, ASXL2, ATP6V0C, WDR89, CDYL, SKIL, CD52, PPP1R9A, BMP8B, FLG, CCIN, OPHN1, PTP4A2, MCM4, KIF2A, WSB2, DSC3, ARHGEF4, ETV6, CD48, PVR, BCAN, ARF4, CYBB, RPL28, WIPF1, SNU13, PSMD9, BTK, FOXA2, MEN1, ARL4C, RAD21, PIGK, GAK, REPS2, JAK3, ATG5, GLS2, RAB22A, NHLH1, PUM2, MAGI2, RHOC, MTMR9, MADD, SMPD1, RASGRP1, PUM1, SRP68, PWP1, PEA15, GTF2H1, CLU, FHIT, C6orf62, CAP2, PLXND1, POU2F2, DBN1, SPTBN4, ITK, E4F1, SOX6, USP11, H2BC13, SNX17, LMO7, SVIL, CCL22, GNB1, AUH, ARL6IP1, PAX8, PDCD1, MCL1, GOT1, SELPLG, HSPBP1, EBNA1BP2, ARHGEF6, GNG12, WTAP, RIN1, RAI1, PPP1R2, CHTOP, MAFF, MDH2, SMAP1, TCL1A, GLRX, TXNIP, COPS5, SERPINB1, MAL2, INSIG1, CRLF1, GJB3, NCAPD3, STXBP2, GRIA2, SYN1, MMP14, RRAGC, MRPS10, PSPH, LAMC1, SUPT4H1, SMC4, ESD, RABEPK, HLF, IL4, GAP43, PCMT1, TCAP, API5, AP1B1, UBA1, GNA15, HSPA12A, EIF4EBP3, TAF10, ARPC3, COPS4, PITPNA, HNF1A, PPP2R5E, EIF2AK2, TUFT1, GATA4, HNRNPH2, MYH14, EXT1, OTUD4, NCF4, SUN2, VIM, PIK3CD, ROBO4, KIF11, EIF4A2, TRAF3, AHNAK, IDH1, XK, RHOG, ELP1, AGPS, GLG1, RNF11, U2AF1, PPIL4, PSG9, ZNF587, RAE1, F2, PBX3, CAP1, FSCN1, RELA, DDB1, CAPNS1, DHCR7, GTF3A, PEX11B, TMF1, CSH2, VDR, GNG5, PSMA3, XDH, GCDH, MAP3K7, HSP90B1, ACTR3, TMED10, OSBPL3, HADH, HNRNPU, ANXA7, TSC22D1, VAT1, ATP6V1E1, MAPK8IP2, CST3, UBE2B, UNC5CL, RECQL5, GABRG2, PHLDA1, CLCN7, CAMK2N1, ATXN1, SCAF11, TSPAN6, KLF6, USP1, SUMO1, ATP6V1C1, ADAM11, PJA1, CDKN1A, PACS1, KAT7, PPFIA1, ADD1, ATP5F1A, GMFB, BASP1, CXADR, NIPSNAP2, RMND5A, GNG2, KLF9, CCNE2, CACNA2D3, THY1, CYLD, STK24, ATP2B1, ADGRB1, MDFI, ARHGEF2, IPO5, PPM1E, PRDX4, ISCU, MAD1L1, ZC3H15, CELF3, CACNA1G, STEAP3, SERTAD1, CLASP2, HBG2, LDB2, EVL, PIP4K2A, RPN2, PSMA6, NUMA1, SREBF1, DMD, MED22, CABIN1, STX6, LIG4, UCP3, BIRC6, S1PR2, BAIAP2, STRN3, SRSF10, PSMF1, FSHB, MAP4, DYNLL1, ARNT2, EIF5, CCL16, SMS, FDFT1, CST7, NFIX, ADAM9, CUL1, CD99, EPS15L1, GOLGA4, PRRX2, SPTBN1, DSG1, TMED2, RGS5, TAF6, ACTR1B, ATP5F1C, SLC25A6, TAB1, MAP2K7, WIPF2, CAMTA1, KCNQ3, PDXDC1, RHOH, SYN2, SURF4, AHCY, POLE3, GH2, REM1, PDLIM5, MSN, ACVR1B, PRDM2, SCNN1G, FYB1, BMERB1, SNAP25, CDK5R1, BICRAL, GNG3, TCERG1, TECR, REG1A, FADS1, GOLIM4, RUSC1, AMFR, CAV1, FBLN1, RASSF7, RTRAF, MTAP, GSN, HELZ, SYT11, TGFB1, DKK3, PKD1, SET, TFRC, ATP1B2, HGS, RPS6KB1, ABI1, FXYD1, RNPEP, ARHGDIG, SKIC3, CCT6A, NME2, MYC, CCDC91, C1orf174, CNOT6L, RGS4, MAP1B, PSMG2, VAMP3, EPRS1, GRK2, GPSM3, PPP4R1, FOXO1, NFATC4, SLC1A6, NAE1, ZNF592, ENOPH1, RTN4, ATP1B3, DHCR24, CSN3, ADRA2B, ITPR1, UBE3A, DTX3, KIDINS220, ZYX, APOE, ELOVL1, USP8, GNPTAB, GLP1R, JUN, CASK, AKAP8, NCKAP1L, SLC22A6, AQP2, WDR1, RABEP2, EEF1E1, GMFG, SORCS3, BCLAF1, IARS2, SLC4A3, ELAVL1, IRF4, PHPT1, BAZ2B, CFL1, ATP5PO, SPAG9, WAPL, CCR9, GJC2, UBE2H, COMMD10, MYBPC2, PRPF40A, ITGB2, CCDC93, NR1H2, POLR2J3, CNTNAP2, APPBP2, CTNNA1, FBXW11, LCP2, HNRNPA0, BEX1, SON, BMP3, UBE2C, TIMM17A, CAMSAP2, NMT1, NAPB, MAPK10, WNT6, GAA, UCP2, PPP4R3B, COPS6, DDOST, PRG2, ECM1, RNF146, SYP, RAP2A, CHST12, SIMC1, NBEA, MFN1, TYK2, UBE2D2, PFN1, ID2, NGLY1, SEMA6A, CLCN1, PGK1, SFPQ, ELL3, ATXN2L, DLG3, CLTB, ITGAL, USP7, CHN1, ARFGEF1, CDH18, SUB1, CCSER2, YWHAQ, RBBP7, ACTL6B, IL13RA1, MYCBP, TUBA1B, TSG101, MAPK8IP3, HMGCS1, ODF1, AFTPH, IDH3B, TSLIG3A, B4GALT1, CD79B, PHC2, SEC62, CIAPIN1, DHX15, PTGFRN, ARPC2, TRIB1, NUFIP2, RAB27B, MSMO1, PTPRN2, BDKRB2, GNAO1, NOLC1, VBP1, SLAMF1, SIRT1, EHBP1, FNBP1, SMYD3, ZNF473, CAD, EZH2, ADD2, ARHGAP15, EPB41L3, GRSF1, SLC4A1AP, VAMP2, PSMC2, RAB5A, PTPRU, CBX5, BCAM, PTRH2, TERT, MRPL12, COPS3, SEC63, TH, UBE2D3, RALA, CTR9, PARK7, KLC1, PAK1, PGRMC1, CHD9, PRKAR2B, CSH1, GRM4, PNMA1, MPP2, TSEN15, GRIN2C, CSNK1G2, KDELR2, USP39, RSF1, FGFR2, MKI67, CD46, B2M, RASA4, RANBP3, KRT32, GLB1, THAP12, NCS1, PBXIP1, TNFAIP8, RENBP, ATP6AP2, HMGCL, PDCL3, PDIA3, IFI35, GTF2I, HBG1, OXCT1, SNCA, FNTB, ANAPC5, RBAK, BBLN, INPP5D, RNMT, AMHR2, SSX2IP, SCAMP3, CD19, NELL2, NPHP4, SKP1, NBPF15, NUDCD3, SHC1, ARHGEF16, CDC42BPA, HIC2, CUL4B, LMO3, PINK1, UFL1, TMPRSS2, TLN2, AQP5, COL4A6, MTMR8, CLIP1, ZMYND8, ARID4B, HNRNPAB, C1orf216, CRHR1, VDAC1, CSF1
Column: pone.0060333.s012.xlsx-Sheet1-Unnamed_1
Caption: **File S2**  Listing of human genes coexpressed with query genes.(XLSX)  Click here for additional data file

Genes (99): MTDH, SYNPO, CLDN15, TSPAN8, CLDN8, POPDC1, SYMPK, PARD3B, TSPAN13, LIN7C, CLDN20, ARHGAP17, PARD3, TSPAN9, PARD6G, PALS1, MPP7, WNK4, OCLN, TSPAN5, CGN, CD63, CLDN12, CLDN6, MAGI3, PARD6A, MAGI1, TJP2, RAB13, PARD6B, CD53, TSPAN1, TBCD, ARHGEF2, CLDN9, CLDN25, CLDN10, CLDN1, TSPAN32, TJAP1, CLDN3, CLDN18, TSPAN33, CD37, TJP1, CLDN5, TSPAN4, TSPAN14, TRAF4, F11R, ASH1L, AMOT, CLDN16, TSPAN10, IGSF5, CXADR, CLDN22, TSPAN3, CRB3, CLDN23, TSPAN11, EPCAM, TSPAN2, PATJ, TSPAN18, CLDN7, ESAM, CLDN4, UBN1, TSPAN16, FRMPD2, CD81, JAM2, TSPAN6, CD9, CLMP, CD82, LIN7B, CLDN2, MARVELD2, TSPAN19, PLXDC1, MPDZ, TSPAN7, UPK1A, TJP3, TSPAN31, LIN7A, SHROOM2, CLDN17, TSPAN17, TSPAN15, UPK1B, CLDN11, CD151, CLDN19, TSPAN12, CGNL1, CLDN14
Column: pone.0060333.s013.xlsx-File_S3-Unnamed_1
Caption: **File S3**  Listing of tight junction and tetraspanin web proteins.(XLSX)  Click here for additional data file

Genes (162): APBA1, NME2, PTK2B, TGFBR1, FBLN1, LTB, CSNK1A1, LAMA3, INO80B, CLDN3, FLNB, TNC, DAB1, PDZK1, TRAPPC4, ITGA10, PRKCB, FGF2, ITGA9, NF1, MAP4K4, SPARC, FHL2, ANOS1, NF2, TSPAN3, COL1A1, VTN, TMEM158, LGALS3BP, BRD4, COL1A2, IFITM1, WNK4, PATJ, LGALS1, TJP1, EZR, PRKCQ, EPS8, ACTA1, MYOC, ITGA3, ITCH, SMURF1, RABGAP1, ITGA4, CSNK2B, CD36, FBXO2, PTGFRN, TLN1, PXN, CD9, NMRK2, MSN, ITGB1BP2, ILK, OCLN, TJP2, SERPINC1, NME1, TGFB1, VCAM1, CSF2, LGALS8, SDC2, DOK1, CD19, FLT4, FBLN2, ACTN3, SPP1, ITGB2, ITGA11, GULP1, ICAM3, FN1, IGF1R, CD151, SCARB1, L1CAM, HLA-B, PEX5, FLNA, SDC3, ITGA8, EMILIN1, CD81, SHC1, PZP, CLEC4M, DLG5, VCAN, ITGB1BP1, GJB1, TRAF6, RFC1, CD82, ITGAD, MPDZ, REG3A, PTK2, RACK1, IGSF8, SMAD4, SLC2A4, YWHAB, RELN, TGM2, ARHGAP5, HGF, ACTN4, PECAM1, TGFBR3, HSPG2, ITGA6, SDCBP, TSPAN4, YES1, ITGB1, LAMA1, TNFSF13, CANX, ITGAL, ZBTB16, VEGFB, APOE, PRMT2, CD46, CD47, FGA, ICAM4, PF4, ITGAV, CASK, CD209, ULK1, ITGA5, SNW1, APOA1, MMP14, RGS12, CLDN1, TGOLN2, PRKCE, KIT, ITGB5, SLC3A2, ITGA1, PRKCA, TJP3, PRKCG, CSNK1E, THBS1, PDIA3, CD63, MMP2, ADRA1A, EPHB2, ANKS1B, ITGA2
Column: pone.0060333.s011.xlsx-Sheet1-File_S1_Listing_of_human_proteins_associated_with_HCV_viral_protein_E1_and_or_E2
Caption: **File S1**  Listing of human proteins associated with HCV viral protein E1 and/or E2.(XLSX)  Click here for additional data file

Paper: PMC3625227 (part 1 of 2)
